Gene lists read by software from the paper's tables and supplementary files (Rummagene). Names were converted to human gene symbols, whatever the organism studied; row order is not kept.

Genes (2288): KIDINS220, LRFN4, DEPTOR, UQCC5, ALDH4A1, TPM1, TRIM65, DGAT2, JAZF1, TSN, FHOD1, PGAP3, SDHAF3, SNX17, HADHB, CLYBL, RGS19, CYP1B1, CCNB3, RPS4Y1, ST14, SIGIRR, RAC2, ADAM12, REEP6, MYCL, PTPRO, TRPM2, CCNQ, CLEC4G, ZNF583, SAMD12, TOMM40L, SYNE3, AGPAT1, KIF24, ADAM10, ACTN1, AKR1A1, CDCP1, ECHS1, PDLIM2, HIVEP3, ASGR2, PAQR4, OCRL, PLPP3, ARHGEF15, PCNT, CDH5, CEBPA, CSNK2B, MFSD1, THADA, HFE, ADAM29, DUSP7, PSENEN, COQ6, OSBPL5, MEGF9, GDAP1, SYNE1, VPS26B, ZW10, NAPEPLD, TTC13, SEPHS2, TMSB4Y, DEGS2, TMEM80, NDUFA13, ERGIC3, GLTP, FAF1, ALOX15, SPIN4, SKOR1, SLC9A6, ALKBH4, GGCT, TMEM147, CTNS, COX16, GJB6, ARG1, DYRK2, FGL1, TXNDC17, FAM185A, CACNB4, MORN2, PPP3CA, SLC27A1, GTF2H4, KCNK6, EVI5, LY6G5B, SPAG5, SGSH, ACP6, PNPLA7, ABCA2, GCNT1, NRP1, TMEM158, CD68, SHTN1, HSPG2, MTFMT, MARCHF2, BAP1, SMAD9, EPHX1, POLR2L, CECR2, MORC2, RAP1GAP2, FUCA2, EEPD1, CD200R1, CHCHD10, FCER2, TLN1, POLR1C, BNIP2, CRTC1, SLC7A6, ACOT7, SCX, RMDN2, OPN3, UBE2G2, FAM156A, OPHN1, DENND1C, RAB42, GPX1, VPS45, ALAD, GSTM4, EIF3F, STX10, DNAJC3, YPEL2, TREML1, HCN2, KCNK13, AIFM1, CLEC4M, PTDSS1, SLC46A2, TLR4, TMX4, CLIP2, GAS2L1, ACRBP, PPM1F, ARHGEF9, CUX2, SH3BGRL3, NBEA, ATP6V1A, POLR1A, GPAT2, NFATC2, OSBPL11, NCSTN, CPVL, TCAP, MRC1, SNX5, PPP6R1, COL24A1, KCTD5, REP15, UBR7, ZNF112, MROH6, FOXQ1, RASA4, SPI1, GPD1L, RHOBTB1, RNH1, NHLRC1, CITED2, C16orf54, NDUFB2, SSBP4, ITGAX, CLEC3B, TRPV4, DNAJB11, ATP5MC1, NUDT12, NEURL4, PHOSPHO1, CHRNG, SAMD1, TRIT1, MLXIP, ITPK1, LTA4H, GOLGA3, STAC, CARD6, IL17RC, HOMER3, MTRES1, C16orf89, FLYWCH2, CLTB, MIF4GD, FAM171B, PTCRA, REXO2, UBXN11, TNXB, FGL2, DNAJC17, MAP4K1, GPR155, COPG2, ABHD15, CPQ, ACAP3, CDR2L, ACTR2, TRAPPC14, CEP164, RILPL1, CYB5R4, MPST, GALNT2, ADISSP, EVL, TIGD5, TMEM255B, RAB4A, IL22RA2, SVIL, JMJD8, COG4, NMNAT3, CCDC9B, ZBED4, ACSS3, MAPK1, INTS3, SRM, PCOLCE, PHETA1, DHRS2, CHCHD7, TMEM175, WWTR1, SIGLEC15, HMBS, SIGLEC9, SPA17, COX8A, LIN7A, EIF3L, WDFY3, MRGPRG, CPPED1, IPO8, SCRN3, FHL1, GUCA1A, ATP2A3, DRD5, PPAN-P2RY11, ACE, ABCF2, FUCA1, TSGA10IP, TALDO1, UBE4B, WFS1, MYOF, COLGALT1, GIT2, TNK1, CROT, NNT, TGFBR3L, MEX3D, ARHGAP18, ERCC1, SEMA3G, MRPL11, GPT, ARMC6, DMWD, MIOS, RPS8, CLMB, SOX12, TMEM201, GPR34, DOLK, FBXW8, FLNB, LIMS2, GPRASP3, ANKRD50, DOP1B, OR8G5, KATNB1, MEX3B, AQP6, PPIL1, SCN9A, FCER1A, SLC19A1, PINK1, EPAS1, GRAMD4, XYLT1, PLEKHA6, OGN, DNAH1, CCDC102B, GARNL3, PSTPIP1, SLC49A4, ARRDC4, NF2, DTX4, PNPLA6, TULP3, SEPTIN9, RAB7A, INPP5D, ERI3, MT-CO1, APLP2, FASTK, FGF6, ZNF439, SH3GL1, ESAM, NDUFAB1, SCFD2, APRT, ZNF358, NDUFC2, MLYCD, PSMD3, SLC38A12, PMF1-BGLAP, DNAJC10, ITGAM, TMEM70, MTM1, ECSIT, ANKRD63, GNG7, PHACTR1, ANO6, IFT74, ARMC9, CCR1, EIPR1, NDUFA11, GATM, EXOSC5, HECTD2, TMEM151A, CSMD3, CARD8, RNASE6, RAB5C, PPP1CA, CHMP3, MYOM2, MCOLN1, GYG1, TXNDC5, HEATR3, SLC47A1, ANXA9, MICOS13, GABARAP, DOK2, CLTC, SYT2, SLC45A4, LSM6, DNAAF11, DCANP1, FAM20C, ARHGAP1, DIP2C, ATG4C, RBFA, ENHO, C22orf15, STK11IP, NDUFV3, NOP9, IFT27, GPR35, MGAT4A, EEF1G, ROGDI, BLVRB, LDHD, CYB5R1, CMTM4, CAMK1, HERC1, TRIM36, BCAR3, ZNF41, S100A5, TGFB1, TBC1D2, ABCF3, NSMAF, ATP5IF1, ME1, COQ9, TRAPPC5, ROBO4, PEX6, SYT6, EFNB1, SOCS7, VPS25, ZNF124, AP2M1, ADCY6, COPS7A, CORO2A, SNX30, FBXW9, MAGED2, COG2, GOLGA8O, HSD3B1, BRPF1, SPR, DOCK2, CD209, ZNF835, ZNF530, DYNC2H1, F13A1, LAMTOR4, CMTM8, DPF3, ZNF485, LSM14B, RNF166, GSN, PABPC1, OLFM1, RCBTB1, CCND3, MRTFB, CRAT, ATRN, ADHFE1, HSPBP1, NRROS, FH, PPARGC1B, PIGZ, DOK1, ANGEL1, AP2A2, KCNA2, QTRT1, METTL22, TMEM94, CCNH, TPRG1L, TRIM32, NAAA, HACL2, WDR81, C9, NDUFA5, COA3, ARSB, WSCD2, SPTBN4, HSPA8, IFTAP, SULF2, FBXO16, PPAN, CLEC7A, TFEC, ETV5, STT3A, SLC24A4, CYFIP1, COX7C, CLEC1A, DUS2, ARVCF, APOL4, NAGPA, UNC5B, PDE2A, ABCA6, APPL2, TEX264, TTC9C, NPL, PRKD3, SNAI3, RBM3, SOX8, AHNAK, TRIM52, CFI, MT-CO2, ATP6AP2, TMEM67, YIPF1, TTLL1, CCL24, KCNAB2, VPS9D1, MAVS, ZNF573, PPM1M, NFXL1, MAPKAPK3, AGL, OXA1L, NISCH, FIG4, ITGB2, ID3, RAB1B, H3-3A, TIRAP, C2orf81, PPL, PNPLA4, CD302, CTNNBIP1, MPV17, LIMS3, PALM3, ATP6V1B2, ATP7A, TRAK1, CD276, PHTF2, KLF3, S100A6, C4orf50, HPS5, UBAP2L, UCP2, ZCCHC7, TOP1MT, CD1C, HACD2, USF2, ZNF407, FPR1, ME3, FZD2, VCF2, DPYSL4, JAML, UBTD2, GTF2H1, FRY, ZNF256, MEGF8, CCDC86, BICD2, C1orf162, FGD2, TBC1D10C, PDE1B, AIG1, MAPK9, ZSCAN5A, ARHGEF6, TPM4, PYCARD, CIDEB, AP1S2, PIK3CD, EARS2, ATG9A, GASK1B, RGCC, FBXO3, SARS2, TOR2A, RAB15, CHST13, CDK2AP1, IL17RA, PRMT6, NPC2, COPA, DGKZ, CCR2, MPPE1, CHRND, MARCO, TPM2, FRAT2, PYCR3, EGR2, SLC29A3, SNF8, ARHGAP17, SLC51A, PRKAR2A, LMBRD2, TPST2, FERRY3, CCDC112, TPCN1, ATM, DGAT1, ABCC5, CCL14, LPL, ZSWIM7, DDOST, PIP4K2A, SFTPD, ZNF789, DIAPH1, TBC1D31, ENKD1, SCAMP2, TDRD6, POLR3H, RGL2, HIBADH, GASK1A, CH25H, PDSS2, UQCRH, MTSS2, OSTM1, VXN, ZYG11B, ACER2, YIF1A, GIPC1, SKAP2, DCLK2, COMMD3-BMI1, NUDT6, CDA, CEP20, SPCS3, ZCCHC14, P2RY1, ATP1A1, MAN2B1, MAFA, NUDT14, EPHB6, APH1A, FAM78A, DHX29, TUBGCP2, TLR6, NIBAN2, CCNY, UQCR10, EPN1, TCEAL4, PUDP, MAP2K6, FOXRED2, MUC6, PLXNA2, PIK3R1, CORIN, THBS2, CACNA1D, PDXK, ZNF69, APBA1, NDRG2, LTB, ZFP36L2, CDH23, HPS1, DOLPP1, RITA1, FIS1, ZMYND10, HGD, BRK1, SYVN1, ADCK2, TKT, BSCL2, PC, CORO1B, OPN1SW, OPLAH, KCTD6, CFAP410, OMD, XKR3, RABL6, HSD3B2, ASB13, CACNA1C, DUOXA2, PRPF8, COPZ2, LRRC46, LDLRAD2, RXRA, HYAL2, PTRHD1, VWF, BEAN1, CLEC9A, PODXL2, LNX1, PSKH1, CLPB, ALG3, C11orf65, RCBTB2, GALNT18, ZNF559, EBNA1BP2, IL16, LRRC19, MAF, YIPF2, DOCK1, TBC1D5, PRDX2, RPL4, DUOX2, MATN2, TM9SF1, SUCLG2, TM4SF19, ACTL6A, ESPNL, CARD9, ATP1B2, SLC25A6, AKAP1, EFHD2, CDIPT, MSRA, ZFP3, AFG3L2, SRPRB, CCSER1, ZNF428, TBCD, SMDT1, VWA8, SLC46A3, PGPEP1, HS3ST5, SMARCD3, DUS1L, C10orf105, CD33, HVCN1, ATP2B1, DPH2, SLC37A2, ADA2, GOLGA8Q, ZNF32, RBP4, FA2H, WDR7, TMEM236, TPMT, LACTB2, TBL1X, PPM1L, CLNK, SGK1, GDE1, SFT2D2, CLEC19A, MAP1A, GNAZ, FMN2, GRK4, SLC2A8, COL14A1, ATF6B, VASP, MCCC1, TLR1, DAP, ANAPC7, TANGO6, NAGK, CYTH4, PCM1, ABHD11, ARL3, GALM, FAM110A, TSPAN15, CAPN3, TK2, YIF1B, EMC1, ARHGAP23, MMP15, HMOX2, TGFBI, GALNT1, MRC2, FBXL6, TET3, NQO1, TSEN2, ZBTB14, ATP5PD, EIF4B, COMMD5, LY96, ALDH16A1, WASHC5, CUEDC1, NOX1, ZNF570, CRABP2, TRIM47, ALG8, CCT3, CD1A, TST, HS3ST1, TMEM38A, SNTA1, CASKIN2, CXCR1, SLC30A4, USP5, SPRY3, DCPS, INAFM2, MATK, PRPS1, CORO1C, APOC2, SRP72, OLFML2B, TRMT9B, FCRL6, TMEM86A, PLEKHG5, SYNJ2BP, CISD1, ANKDD1A, CD163L1, SEPTIN8, QDPR, SERPINF2, KLRG1, RCN3, UNC5A, DDAH2, LIPA, SLC36A1, SDC2, DDB1, VAV3, PTGER3, FAM120A, HSD17B10, VAV1, TPT1, SOWAHD, NBR1, ZFP92, ANKRD20A1, SULT1A1, FBXL17, ZBTB48, FGR, PRSS21, CD300LB, RCAN1, TMIGD3, ZBTB12, CISD3, SLC39A4, OTULINL, ZCCHC24, TENM1, SELENOP, UBAC1, RPP14, KBTBD7, URB2, ADORA1, CYB561A3, CROCC2, ITGB5, PCCA, AHCY, TM9SF2, MKKS, MS4A6A, SHROOM1, FBP1, GFRA2, POP5, BTK, C6orf163, CADM3, SUCNR1, LAMTOR1, EIF3K, RNF130, HNMT, ADAM23, GSTM1, WDR77, CTSZ, SELENOH, ASRGL1, SLC12A9, FAT2, SUFU, C16orf96, TMEM109, OVGP1, HDAC9, TMT1A, CAT, MT-ATP8, M1AP, TACC3, ASPHD2, SNTB2, PRSS36, GLIPR1, TMEM106A, DNMT1, MT-CO3, CSF1R, PHLDA1, NOL6, HADH, ERMAP, GLYAT, SHB, FKBP15, KHK, QPRT, MOSPD3, KCNH7, PDE8B, MYG1, CRACDL, GON7, KCTD15, IPO13, NFATC3, NUDT22, MBP, FMN1, CLTA, GFM1, ZNF365, FGD5, SPTBN5, HLA-DMA, FTCDNL1, ATP5MC3, CEP41, EEF2, ARL5A, CAPNS1, BABAM2, NUDT16, LINGO3, LPCAT2, EMB, LIMA1, ST18, SPN, CLDN9, TIMM13, LAMB2, ZNF497, AKR7A2, DENND4B, HERC2, MUC8, CPM, SLC18A2, PDHB, GDPD5, TXLNB, HTT, CAMKK1, NDUFS3, ARHGAP21, DTX1, GLCE, GET3, LRRC8C, BZW2, HGH1, OSGIN1, DUSP23, PLCB2, ASAH1, TMC5, CENPP, AP2A1, TMEM245, TOGARAM2, TIE1, BANF1, TMPPE, HCCS, PCMTD2, COQ7, ADORA2B, ZNF319, IRF2BP2, LIMK1, TTC23L, NCKAP5L, PCSK5, SND1, PPP1R7, SLC39A6, TNRC6C, PER2, DCT, SLC35C1, ABHD17A, NT5DC3, PSMD1, TRAPPC9, MFSD6, PDPR, IFNGR1, RELL2, SLC45A1, AIFM3, NUMBL, HEATR5B, METRN, PYGB, CMIP, PHF7, IGSF22, KIAA1143, ARMCX5, GAS7, CCL26, PLPP1, TAF1, ADI1, TMEM192, RAP1A, NAPRT, RHPN1, EEA1, AKAP11, TECR, KCNIP4, MRPL3, DTNA, TSPO, AKAP5, B3GNT6, KIAA0930, CLEC10A, PARP16, BLNK, HYCC1, DDIAS, TOM1L1, PGA5, ARHGDIB, ANXA1, PLAU, DNAAF4, PPP1R16A, TDRD10, MTMR10, KCNH3, CABLES2, UNC13B, LZTFL1, PRKDC, ACO2, RNF13, TPP1, TFAP4, SMIM11, LRP1, RTL6, CEPT1, BCKDK, FRAT1, P2RY11, LTC4S, SLX4IP, HMOX1, PTPN7, NUDT16L1, ENDOG, B3GLCT, TTLL11, HLA-DOA, MRPL4, MCRIP1, MCF2L, SHROOM2, CDK5, GSTT2, CRTAP, WNT5B, UBE2E3, OGFOD2, ABL1, FMO5, ZEB2, HAUS7, KIFC2, HADHA, HLA-DMB, AHDC1, SLAMF8, SPRED1, PRR15L, GAS1, LY86, XPNPEP3, NDUFA3, FZD8, NETO1, SLCO2B1, DENND4C, CCDC18, NEU1, EDDM13, ATP10D, PELP1, CSK, SPG21, SLC4A3, MCAT, MXD4, PCTP, CEP112, IDH2, MAPRE3, IL27RA, LRMDA, PPIP5K2, CHPF2, MTMR14, SHCBP1, CPSF1, MBTD1, VAT1, IQSEC1, IGSF6, RAB40B, TNFSF12, ATP5MG, CLEC18B, PIGK, PLSCR3, DOCK5, MYO7B, CEP295NL, DPYSL3, FABP3, GSDMA, HS2ST1, KCNIP3, SPATA20, ACER3, ARL2, BDH1, GDAP1L1, STX3, ZNF652, GTF2A2, STK32C, TLN2, RASL11B, ANAPC15, MANEAL, IFT88, LRRC56, ABI3, TRERF1, PTPN22, ARHGAP9, SLC26A11, ARPC1B, SKI, CTNNAL1, VMAC, PTPRJ, S100A4, POP1, TIMM8A, CRELD2, PEMT, COX5B, A2M, LRRC58, ZFP69, PRAM1, HORMAD1, IRAG2, CTSC, NECAB3, GNG10, GOT1, CR1, PDIK1L, LPAR2, SRXN1, AP1B1, FAM131B, TTC8, MAP7, SLC22A5, SLC66A1, SNX21, CHN2, C16orf46, SNED1, ZDHHC1, ZNF8, SIGLEC10, MYO5A, SNX12, LDLRAD4, PHGR1, RYR1, HMBOX1, TMEM91, NDUFB7, PTTG1IP, INPP4A, CIITA, NLRC4, PRKACB, CUX1, FOS, MTREX, ICMT, SIGLEC8, ZBTB1, ACTG1, TREM2, SLC27A3, ITGB1, KLHL11, XYLB, NDUFV1, CAVIN2, PRAG1, SIRT2, P2RY14, CD226, COMMD9, MSANTD1, ANKDD1B, SYP, NRCAM, FAM156B, TMLHE, MS4A4E, NT5DC2, DCAF11, HLA-DPB1, TASL, PTPN18, CHST1, SLC8B1, NOXA1, EVI2A, PREX1, DPYD, TMEM150A, CETN2, ADAMTS17, SNAPC2, RNASET2, DAGLA, ATP5PB, HCFC1R1, ZGLP1, UBASH3B, KIF16B, MID2, TRDMT1, TMEM117, DOCK7, EFCAB11, TMEM130, SLC49A3, MOCOS, ZNF283, NEIL1, LETM1, ZNF780A, BLOC1S6, FLI1, PEPD, CA11, GLRX5, ATP6AP1, PAQR8, PHOX2A, GALNT12, RGS18, SRSF1, ZNF584, CLEC11A, ADCY7, SLC38A6, CENPB, ACOT11, MZF1, ANAPC13, CTTNBP2, DGKQ, SLC9A5, TNFRSF21, P2RY12, RECQL4, ADGRG6, ARAP3, CSRP1, PLCG2, RAB33A, COMMD8, LRGUK, LAPTM5, TAPT1, ZMAT5, ANO8, HSPH1, TEX261, EVI2B, STX7, CALCRL, RGS14, NAA10, CRYL1, PTGS1, BCL6, PGA3, NDRG3, ERCC6, PPP1R14B, CIAO2A, CALU, PLPPR2, UCHL1, KCNC3, FRMD4A, ESYT1, SEMA5A, TLR5, G6PD, ATPAF2, TSHZ1, CASTOR2, PYROXD2, LPGAT1, CD9, RUNX1, IL1R2, CDCA7L, AMPD2, SAMHD1, HCLS1, DHX57, TMEM44, MAML3, MAP3K3, MBNL3, OAZ3, ZBED11, CHGA, ABCD3, BTBD19, DIRAS1, PPP1R13B, GLRX2, ALDH5A1, FPGT, H1-1, ATPSCKMT, CRH, COL23A1, ZNF703, IFT54, NCOA5, ENTPD1, RAB3IL1, RBM15B, SLC33A2, NDUFS1, EXOC6B, DIS3L2, WDR12, DHRS4, PDIA4, VENTX, FRMD4B, UBE2L3, PXK, CORO1A, PXMP2, MAP10, PPT1, POLE4, STAB1, COL18A1, TMC3, TPP2, ZNF704, ZNF443, TAL1, TMX2, SELENBP1, ZNF2, PACS2, PLPP7, MRPL15, GPAA1, RTL5, HNRNPUL2, TGFBR2, ATP5F1A, LRFN1, PRSS56, ACP5, TREX2, SRSF8, SUOX, PRR11, TIMP2, SLC25A40, NPHP4, TAS2R10, LRRC8A, RAB22A, TSPAN32, TTYH3, FLVCR2, CPNE9, FZD1, MEIKIN, AVPR2, THOC6, GGTA1, DNASE1L3, BIVM, PLOD3, HLA-DQB1, HRH1, SCARB1, LST1, SNX29, TPBGL, ZNF774, CCNE1, NUDT3, AKAP12, COTL1, SDC3, LTBR, DNAAF8, XXYLT1, RARG, ARHGAP4, UQCRC1, FOXD2, MAN2A2, DMAC1, ARB2A, MTHFD1, STK31, PIP4P2, RNF44, TPRG1, CALR, SETD7, ST6GAL1, LBHD1, LRRK2, HHLA2, TRNP1, DLG4, SCRN1, DNAJC5, ARPIN, TBXAS1, ALDH6A1, LTB4R, RBBP7, CLDN34, CALCB, ARRB1, SLC38A7, CEP131, ISYNA1, MTCL1, INTS2, CELF6, SLC12A6, PLA2G5, SLC17A9, ASTN2, CCT5, DBP, CERK, COPS9, TMEM161A, CBFA2T3, ITPR2, FES, ANKMY1, GPAT3, PRADC1, WDR3, SLC35D4, NDUFB5, EEF2K, FAM89B, NAIP, EEFSEC, SCRT2, EML3, KMO, S1PR2, PIK3R6, KCTD12, TPK1, RTN4IP1, MACROH2A1, EIF3G, S1PR4, DAB2, POLR1E, KRT1, TEP1, NTHL1, CREB3L2, SELENON, HSPA5, SRPX2, VKORC1L1, MATCAP1, QRFP, LRP3, IMPA2, ATOSB, SLC25A46, CARMIL1, ZNF850, BPNT1, MICOS10-NBL1, ITIH6, FNDC10, MRM2, NDUFA10, HNRNPAB, CMTM3, SNAP91, SLC25A42, REEP5, MYORG, SARDH, SMIM8, ERCC2, MYZAP, TBC1D24, PNPO, KLHL22, TERF2, ITGAE, OSGEP, TGOLN2, GRHPR, ARPC3, PABIR1, NOC2L, RDH5, PROS1, CEBPE, PNP, HDAC3, MS4A6E, C1QL3, GMFG, UBR3, DPEP2, FNDC1, MANF, VWA5A, APEH, ARL11, SLC39A12, CCDC69, FCGRT, ISOC2, ARHGEF40, SCIMP, PAPSS2, CATSPER1, SHPK, FBXO41, GCOM1, FCHO2, PDK2, P2RY13, TAX1BP3, MGST2, SSU72, DPYSL2, SLC35F6, ENG, TBC1D2B, NDC1, CASD1, KAT8, HHEX, ESRP2, WDFY4, MAP1S, NUBPL, DNAJC4, VAMP8, DOK3, PAK5, PEA15, CNIH3, VCL, PMFBP1, DEF6, BCKDHB, ITPRIPL1, ZBTB40, YWHAB, IER5L, CTR9, HOXA5, BCAP31, GDPD1, ELL3, LDLRAP1, DNAL4, STIM2, ASPN, ACSM5, ZNF174, NANOG, PMVK, C2CD2, ZNF318, RBPJ, RAB39A, QPCT, TWF2, RFXAP, HIGD2A, STON2, DEF8, ADORA3, CYP2D6, CTSF, ALDH3B1, FTL, RILP, ACOX2, HEXB, INA, FABP4, INSYN2B, CYB561D1, TRAM2, P3H2, TMEM243, AMIGO1, COMMD10, TSHZ3, ADAMTS5, GSR, MAP2K5, GM2A, SIRPD, CBL, RNASEL, CNTNAP5, TBC1D22A, TXNRD3, ZNF689, PLXDC2, CD101, CAPRIN2, C21orf58, ADAM15, SEC14L5, ZNF697, EIF4G3, PIEZO1, FAM117B, ALMS1, PCYOX1L, EIF4EBP2, DNM1, SIAE, SLC40A1, ZNF641, AUP1, AIF1, TRPV2, TACSTD2, ULK3, PDP1, MICOS10, KIF17, DCTN3, CD1E, BRCC3, SMAD3, NDUFA8, B4GAT1, SLC12A2, MSRB3, SNX13, SLA, KCNJ11, TIGAR, TTLL12, UBIAD1, PTPA, FITM2, ABHD2, TRRAP, CNRIP1, NPBWR1, NCLN, GSAP, TM6SF1, SLC39A3, NACC2, CRYBG3, PLBD1, NAGA, SLC25A48, PRPF19, SPAG8, NNAT, OLFML3, SASH3, SEC24D, STXBP1, IPO5, USF1, ICA1L, IARS2, SPACA9, RRS1, IDUA, SCNN1D, CAMK2G, ANXA4, ZNF362, MINDY1, UBTD1, DCTPP1, GPBAR1, TP53I13, CLC, MT-CYB, AP3D1, NFIA, NCEH1, LOXL3, TOMM40, CD52, MTDH, NAA40, TRAPPC2L, NEK5, AFG1L, CALML4, PON2, TP53INP1, SRSF6, MPZL3, DISC1, CDK5RAP3, CNPY3, OSTC, ARHGEF1, SLC2A9, SLC26A2, SATB2, GNAI2, UNC119B, SNX18, RRP1B, SH3BGRL, XRN2, CCDC200, CPLANE2, LSR, PPP6C, CDC40, CLEC4A, QSOX1, CYBRD1, PLBD2, FKBP1A, FAM9C, DNASE1L1, COA7, KITLG, PTPN6, STK39, GNL3L, RASA4B, POLD1, B3GNT5, FOCAD, MOCS2, GOLIM4, STX12, HIRIP3, RTL10, BAIAP2, HK3, BST1, CRADD, FZD3, BLOC1S1, RNF141, FXYD5, PI4KA, FARSB, PARM1, REX1BD, SLC10A7, UBL3, SNRNP200, TNFSF13, CTPS1, COMMD6, MFSD6L, C1orf115, GRK6, MAP3K5, RSKR, RPS6KA4, HSPA12B, HACD4, PRSS3, MAN1C1, RPS6KL1, ACSS1, SLF2, CRYBG2, ATP6V0A1, NLN, DCXR, DELE1, DUOXA1, CD4, TMEM45B, MPP1, CHID1, NPAS2, WDFY2, DPF1, ERLIN2, TRIQK, MRPS25, DHRS9, TIMM21, AQP3, TMEM121B, CBX5, ABCB8, QTGAL, TIMP3, CD1D, FLNA, PALD1, SKIC8, PRTN3, ASPNAT, FYB1, ACAA2, ZNF385A, AMY2B, LMO2, CAP1, THAP12, CHRAC1, DNAJC28, IFT70A, PARVG, FKBP1B, C3orf22, MIPEP, IDH1, BACE1, FBXL14, PGA4, ANAPC11, MYO16, CHCHD4, COX18, P2RX1, COL26A1, MPRIP, CYB5D1, RHBDL3, DIAPH2, PUSL1, TMA7, RNPEPL1, TBC1D14, BOK, ZBTB7B, KCNE3, PRKACA, PKD1L3, EGR4, TECPR1, NBPF1, DCLRE1B, CD36, EXT1, TMEM37, ANOS1, MAN1A1, KCTD7, SEPTIN3, CELSR2, HEXA, GUCY2C, BTG2, ARV1, BCL7A, CALHM2, LILRA2, CSNK2A3, ACSF2, SORT1, RCHY1, ATIC, GOLGA8A, BLCAP, POLR2J, RIMBP3B, NCF2, ESRRA, MAN1A2, ENTREP2, TTC7A, MAT2A, GPR20, LAMA2, SMC2, XPNPEP2, SIPA1L3, ATP6V1F, CAPZB, CTDSPL, MTCL2, FAM90A1, BCL9, LRRC18, NAB2, PIGW, SEZ6L, RB1, SLC9A1, NFE2, MKNK1, ABHD10, PLEKHO2, GFOD1, BOLA2B, CASQ2, LTB4R2, SNX2, PDK3, POLR3GL, BRI3BP, XPA, DNAAF5, HRH2, SLC4A11, MPEG1, NDUFS7, TRPV1, DCLK3, PXN, SLFNL1, VASH1, GLMP, DPY19L3, SMARCD2, AAK1, KCNJ1, ALG1, GANC, ZNF185, BORCS6, SMPD1, FAM168B, ABAT, PIK3R2, CAPNS2, DYNC1H1, FERMT3, EMP1, MPG, SDF2L1, CEACAM4, CIBAR1, RTN3, STARD3, KLHDC3, BIN2, CNN2, TMTC4, CMTM1, ATP8B4, ALOX5AP, BBS5, CDK2AP2, M6PR, C11orf21, NOL12, CHAD, LYL1, SLC25A5, PTGFRN, APEX1, ST6GALNAC4, PDLIM7, TXN2, YBEY, ATXN1, SYK, PLB1, CYP26B1, KLF4, ACSL5, NRGN, ZFP14, ABHD6, EIF2S3, KCNQ1, ZBTB8A, AP2S1, SLC16A7, ARHGAP26, PFKFB2, BTNL9, S100B, DYSF, CCDC175, LGR4, FABP5, VSIG2, MILR1, PTOV1, ANKH, SLC25A15, TMED10, MYL9, PAK1IP1, IFI27L2, CLEC14A, PPIC, ZNF780B, LIMS1, CFAP184, NIP7, TIPE2, RTN1, GHDC, NDUFA1, TDRKH, C1orf54, DNAAF10, POLR1G, NHERF2, ATP5F1D, MAZ, GLG1, PDZD11, DCLRE1C, KYAT1, LRRC45, MLEC, GDF9, DHX35, PYGL, CRB2, PHC2, RIMBP3, VEGFB, LIMD2, FN3KRP, NCAPH, APBB1IP, EIF3C, P2RY6, C20orf96, MCUR1, CIART, CCDC28A, RASSF7, PODNL1, SNRNP25, MTARC1, SLC22A9, HS3ST2, PARD6A, CCR5, FHL2, MARVELD1, NCKAP5, TP53, DNPH1, GNPDA1, HSPA1L, PABPC4, AREG, WAS, GIT1, CD1B, ENGASE, FARSA, OGFRL1, CLCN5, MARCHF1, SRPK2, PTPRE, DMPK, SIRAL1, CD93, RDH10, HOMER2, SLC7A8, EHMT2, VARS1, MGMT, BLTP2, ATPAF1, UBN1, C1QTNF3, TMEM250, LACC1, FCHO1, PITPNA, TPD52L2, TMEM9B, ADCK1, UQCRB, ZNHIT1, GCLC, CDH2, PXMP4, ZNF34, PER3, RAB31, LIN7B, TMEM273, LPCAT4, GAS2L3, ABCC3, TRIM71, SPRY2, SCP2, NCKAP1L, GFUS, NDUFB6, MTOR, ANTKMT, NLE1, RASAL1, OSGEPL1, EEF1B2, ARHGAP33, BOP1, KLHL25, GOT2, ZNF219, ATP5MF-PTCD1, CORO7-PAM16, PLA2G15, ZNF17, EVI5L, RAP1GAP, PRDX1, GPR27, ABHD14A, MOSPD1, RTEL1, FAM50B, SNX8, RPP40, DPP3, CKLF, ST8SIA6, SPATA7, MFNG, ATP5MF, CTIF, CALCR, ERCC8, TSLIG3A, MYO1F, MAST3, RGS10, TTLL5, UBL7, MYLK4, ZKSCAN4, CYP4V2, FFAR4, ELOVL1, ARF5, DTD2, TOMM22, PAPSS1, CFAP251, RASL10A, DHRS4L2, ZNF106, ABCB4, NPR1, PPM1J, IFT172, ZNF823, FOXE3, RADIL, ASPSCR1, BCAT2, ITFG2, ERP27, JCAD, CBX8, SHOC1, LRRC25, MEMO1, ARHGAP35, DFFB, PLAC9, MRPL48, LMAN2, DUSP6, DOCK11, FURIN
Column: ppat.1012555.s014.xlsx-DEG_DC_C91-PL_LPS_vs_DC_Jurkat-DEG_MDDC_C91-PL_LPS_vs_MDDC_Jurkat

Paper: PMC11426526 (part 4 of 9)
